Paper: PMC6208316
Gene lists read by software from the paper's tables and supplementary files (Rummagene). Names were converted to human gene symbols, whatever the organism studied; row order is not kept.

Column: v1.xml-Table_1-Genes
Genes (48): ABCA2 ABHD15 ACOT7 ACP5 AGO1 AGPAT2 ANXA2R ARHGEF19 ARID5A ARRDC2 ASCL2 BBC3 BCL9L BCOR BLMH CABIN1 CARD9 CASTOR1 CCDC85B CD151 CD69 CD83 CDCA4 CDKN1A CERK CIB1 CISH DNAJA2 DNMT1 EFEMP2 EGFL7 ENC1 ENO3 EPOR ETS2 FAM43A FAM78A FASN FBXL14 FCGR3A FHOD1 FMNL3 GADD45G GPR153 MIDEAS NOL4L PAXX RIPOR1

Column: v1.xml-Table_1-Genes_1
Genes (45): GRN GZF1 HES1 HES6 HMGA1 HMGN1 HMOX1 HOMER3 ICAM1 ID2 IER2 IER3 IRAK1 IRAK2 IRF5 ITGA5 JDP2 JUN KCTD11 KCTD15 KCTD5 KDM2B KDM7A KLF10 LAT2 LDHA LIMK1 LMO7 LRIG1 LTC4S LYL1 MAPK13 MARCHF3 MICAL1 MICALL1 MOB2 MXRA7 NAPRT NFAM1 NFKB1 NFKBIE NIFK NKD1 PLPPR2 TAMALIN

Column: v1.xml-Table_1-Genes_2
Genes (49): NLRC3 NR2F6 NTMT1 NXT1 ODC1 OPRL1 ORC1 OSM P2RY8 PIEZO1 PIM1 PLEC PLK3 POLR2J3 PPIF PRKD3 PTPRCAP QPCT RASSF7 RD3 RDX RFX1 RFX2 RGCC RGS3 RHOF S1PR2 SAMD1 SCAMP4 SDCBP2 SERINC2 SLC18A2 SLC1A4 SLC1A5 SLC7A5 SMAD7 SNAI3 SNRNP25 SPAG1 SRXN1 SSBP4 ST6GALNAC6 STAMBPL1 STARD10 STK39 TBC1D2 TBC1D9B TCF7 TIAM2

Column: v1.xml-Table_1-Genes_3
Genes (28): PGAP6 TMBIM1 TMEM120B TNFSF14 TNK2 TRIM36 TRIM8 TRIOBP TSPAN14 TTF2 TUBB8 UAP1L1 UBA5 UBR7 UBTF VDAC1 VEGFA VIM VKORC1L1 WIZ XXYLT1 YWHAH ZBTB4 ZC3H12A ZFP36 ZNF124 ZNF219 ZNF469

Column: v1.xml-Table_2-Genes
Genes (47): ACAT2 ACP6 ADAM19 ADORA2B ADRB2 AHR AJAP1 ALAS1 ALDH6A1 ANKRD37 ANKRD55 ANXA1 AP4B1 AREG ARL4C ARL6IP6 ARRDC4 ASMTL ATP10D BIRC3 BOLA2B C3AR1 C4orf33 C7orf25 C9orf40 CACNG6 CACNG8 CACUL1 CASP3 CBLB CCDC146 CCL4L1 CD200R1 CD244 CD48 CD84 CLC CLEC12A CNPY4 CREG1 CXorf65 CYP51A1 DAPK1 DAPP1 JAML MTRFR TASL

Column: v1.xml-Table_2-Genes_1
Genes (49): ADGRE3 CEP20 DDX21 DUSP6 E2F1 ECHDC3 EEPD1 EHD4 EVI2B FAM110A FAM117A FAS FBN1 FCGR2B FH FLVCR1 FRMD4B FRRS1 FYB1 GALC GAS7 GNG2 GOLGA8N GPR174 GPR65 HAS1 HAUS8 HELB HILPDA HIPK2 HLX HRH4 IDO1 IKZF2 IL18RAP IL33R IL34 IL5RA IMPACT INPP1 INTS7 IPCEF1 KLF6 MINAR1 PLAAT5 RFLNB RIPOR2 RTL8A TSLIG3A

Column: v1.xml-Table_2-Genes_2
Genes (43): ECI2 LGALS12 LILRB2 LIN52 LIPA LYSMD4 LYZ MARCHF1 MCCC1 MEGF9 MICU1 MPHOSPH6 MPZL3 MRPS6 MSTO1 MT1X MTHFD2 MYB MYCT1 MYD88 NAMPT NIN NRROS NUCB2 NUDT4 NUDT5 OLIG1 OLIG2 OXER1 P2RY13 P2RY14 PAPSS1 PDZD11 PGM2 PHB1 PHTF2 PIK3R3 PM20D2 PMAIP1 PRDM1 PRIMPOL SLC25A51 TMT1A

Column: v1.xml-Table_2-Genes_3
Genes (49): CEMIP2 PIP4P2 PSTPIP2 PTGER4 PTPN22 PTPRE PTPRJ PXMP4 PYGL RABEPK RDH11 RGS2 RHOQ RIPK2 RPAP3 SFMBT2 SGPP1 SIGMAR1 SIRPD SLAMF6 SLC20A1 SLC39A3 SMAD5 SMN1 SNRPF SORD SP4 SPTB STK17B SUCNR1 SULT1A3 TBC1D8 TCP11L1 TFDP2 TGFBR1 THBS1 TKTL1 TMEM60 TNFSF13B TRIM5 TRPC6 TSEN34 TUBA1A UBASH3B UGT2B28 XK YEATS4 ZNF524 ZSCAN16

Column: v1.xml-Table_4-Symbol
Genes (18): ADRB2 AHR CACNG6 CD244 CD69 CLC FAS HRH4 ICAM1 IDO1 IL18RAP IL33R IL5RA IRF5 JUN LTC4S OSM SMAD7
